Gene lists read by software from the paper's tables and supplementary files (Rummagene). Names were converted to human gene symbols, whatever the organism studied; row order is not kept.

Genes (9): BRCA1, BRCA2, FOXM1, FOXO1, HMOX1, MYC, PARP1, PARP2, PIK3CA
Column: 41598_2021_Article_82990.nxml--Name
Caption: Total RNA was extracted from MDA-MB-**2**  Primer sequences for the apoptosis factors in RT-PCRHMOX1PARP1PARP2BRCA1BRCA2Rad51Rad52c-MycNFкBPIK3CAAktFOXO1FoxO3aFOXM1Exo1β-Actin

Paper: PMC7910492
